Gene lists read by software from the paper's tables and supplementary files (Rummagene). Names were converted to human gene symbols, whatever the organism studied; row order is not kept.

Genes (10): COL1A1, COL3A1, MMP3, IL1B, POSTN, FN1, SPP1, SERPINE1, MMP9, CXCL8
Column: ijmcm-14-517.nxml-Table_4-Betweenness_centrality_score

Paper: PMC11927154
